Paper: PMC8016774
Source: Rummagene, which extracts columns of genes from supplementary tables. Genes are given as human symbols even where the study used another organism, and not in the table's order.

Column: 11914_2021_Article_658.nxml--Genes_reported
Caption: by Nguyen and van de Laarschot et al. with newly published cases in Table **1**  List of monogenic bone disorders associated with atypical femur fractures (AFFs)ALPLPHEXCTSKLRP5COL1A1, COL1A2, SERPINF1, IFITM5, CRTAPPLS3
Genes (5): PHEX ALPL LRP5 PLS3 CTSK
